Paper: PMC10251188
Source: Rummagene, which extracts columns of genes from supplementary tables. Genes are given as human symbols even where the study used another organism, and not in the table's order.

Column: RA-013-D3RA02351F.nxml--Code
Caption: Wistar rats (200–250 g) were divided into six groups (four rats/group) as described in **Table 2**  The composition and the denoted code of the implants that were applied at different animal groupsG1G2G3G4G5G6
Genes (5): BAG6, C6orf47, CLIC1, GPANK1, PRB3
